Gene lists read by software from the paper's tables and supplementary files (Rummagene). Names were converted to human gene symbols, whatever the organism studied; row order is not kept.

Genes (8): CRB2, PDX1, SOX9, PTF1A, TBP, PROX1, LAMA1, NKX6-1
Column: elife-59067.nxml--LAMA1

Paper: PMC7864636
